Paper: PMC12800067 (part 6 of 6)
Source: Rummagene, which extracts columns of genes from supplementary tables. Genes are given as human symbols even where the study used another organism, and not in the table's order.

Column: 41467_2025_67154_MOESM2_ESM.xlsx-Supplementary_Data_13-Gene_symbol
Genes (1605): AAAS ABCB1 ABCB4 ABCB9 ABCD2 ABCF1 ABHD14A ABHD14B ABHD2 ABT1 ACADS ACD ACE ACKR5 ACO2 ACP2 ACP5 ACR ACTC1 ACTR1A ACTR1B ACTR5 ACY1 ADAM10 ADAM22 ADAMTS7 ADAMTSL3 ADAMTSL4 ADAT2 ADGRB3 ADGRV1 ADIG ADM5 ADNP2 ADO ADPRS AFG1L AGBL2 AGO1 AGO3 AGO4 AGRP AIG1 AKAP10 AKAP6 AKT3 ALAS1 ALDH3A1 ALDOA ALG14 ALKBH6 ALMS1 ALPK3 AMBRA1 AMH AMHR2 AMIGO3 AMT AMZ1 ANAPC7 ANGPTL2 ANGPTL8 ANKHD1 ANKK1 ANKRD1 ANKRD11 ANKRD13A ANKRD23 ANKRD36 ANKRD36B ANKRD39 ANKRD44 ANKRD45 ANKRD63 ANKS1B ANKS3 ANP32E ANXA9 AP3B2 AP3D1 AP5B1 APBB3 APEH APH1A AQP10 ARFGAP2 ARHGAP1 ARHGAP27 ARHGAP40 ARHGAP9 ARIH2 ARL17A ARL17B ARL3 ARL5B ARL6IP4 ARNT ARPC3 ARSA ARTN AS3MT ASH2L ASIC1 ASPDH ASPG ASPHD1 ASTN1 ATF1 ATF4 ATF7 ATG13 ATP13A1 ATP2A2 ATP2B1 ATP5MC2 ATP5ME ATP5MJ ATP5MK ATP6V0B ATP6V0D1 ATP8B2 ATRIP ATXN7 B3GAT1 B3GNT4 B4GALT2 B9D1 BABAM2 BAG4 BAG5 BANK1 BAP1 BBX BCL11A BCL11B BCL2L12 BCL7A BCL9 BDH2 BDNF BHLHA9 BHLHE22 BLM BNIP3L BNIPL BOLA2B BOLL BORCS7 BORCS8 BRD8 BRINP2 BSN BTBD1 BTBD18 BTN1A1 BTN2A1 BTN2A2 BTN3A1 BTN3A2 BTN3A3 BUB1B C10orf95 C11orf68 C12orf43 C12orf76 C15orf40 C16orf86 C16orf96 C1QBP C1QTNF4 C1orf210 C1orf216 C1orf54 C1orf56 C2orf69 C2orf92 C3orf18 C3orf49 C3orf62 CA14 CA6 CA8 CABP1 CACNA1C CACNA1D CACNA1I CACNA1S CACNA2D2 CACNB2 CACYBP CAD CALCOCO1 CALHM1 CALHM2 CALHM3 CALN1 CAMKK2 CAMKV CAMP CAMSAP2 CAMTA1 CAPNS1 CARD16 CARMIL1 CARMIL2 CASP1 CASP4 CASP5 CATSPER2 CCDC121 CCDC122 CCDC134 CCDC159 CCDC166 CCDC182 CCDC24 CCDC25 CCDC39 CCDC51 CCDC62 CCDC63 CCDC71 CCDC85B CCDC9B CCNB2 CD14 CD2BP2 CD4 CDC20 CDC23 CDC25A CDC25C CDC42SE1 CDH13 CDHR4 CDIP1 CDIPT CDK10 CDK2AP1 CEBPZ CEBPZOS CELF1 CELSR3 CENPE CENPL CENPM CENPT CERS2 CERS5 CFAP141 CFAP251 CFL1 CHADL CHCHD3 CHD1L CHMP1A CHRM4 CHRNA2 CHRNA3 CHRNA5 CHRNB4 CIART CILP2 CISD2 CISH CKAP5 CKB CKMT1A CKMT1B CLCN3 CLDN23 CLIP1 CLIP3 CLP1 CLSPN CLU CMKLR1 CNKSR2 CNN1 CNN3 CNNM2 CNNM3 CNNM4 CNOT1 CNTN4 COA8 COL7A1 COL8A2 COPS7A COQ10B CORO1A CORO2A CORO7 COX14 COX5B COX7A1 COXFA4L2 CPE CPEB1 CPLX1 CPNE7 CPNE8 CPT1C CRAT CREB3L1 CREB3L4 CRHR1 CRIP3 CRK CRTC2 CSAD CSDC2 CSMD1 CSTPP1 CTCF CTDP1 CTNND1 CTRL CTSK CTSS CTSW CTXND2 CUEDC2 CUL3 CUL9 CUX2 CXXC4 CXXC5 CYB561 CYB561D2 CYP17A1 CYP2D6 CYP7B1 DAG1 DALRD3 DARS2 DBF4 DBNDD1 DCAF1 DCAF7 DCC DCLK3 DCP1A DDB2 DDHD2 DDX28 DEF8 DENND4B DENR DERL2 DESI1 DGKI DGKZ DHRS11 DHX33 DIABLO DIP2B DISP2 DLX1 DLX2 DNAAF8 DNAH1 DNAH11 DNAJA3 DNAJB7 DNAJC11 DNAJC19 DNAJC5G DND1 DNPH1 DOC2A DOCK3 DOCK4 DOCK6 DOLK DOLPP1 DOT1L DPEP1 DPEP2 DPEP2NB DPEP3 DPH1 DPH2 DPP4 DPYD DRAP1 DRC4 DRD2 DUS2 DUSP26 DUSP7 DYNC1I2 ECM1 ECSIT EDC4 EFCAB6 EFEMP2 EFHD1 EFL1 EFNA5 EGR1 EGR2 EGR4 EHBP1L1 EID3 EIF2AK2 EIF2B4 EIF3B EIF4B EIF4EBP3 EIF5 ELAPOR2 ELFN1 ELL3 ELOF1 ELOVL1 ELOVL7 EMB EMC10 EMX1 ENDOG ENDOV ENKD1 ENO1 ENOX1 ENSA ENTHD1 EP300 EPB42 EPHX2 EPM2AIP1 EPN2 EPPK1 ERCC8 ERI1 ESAM ESPL1 ESRP2 ETF1 EXOC4 EYS F2 FAHD2B FAM114A2 FAM120A FAM120AOS FAM124B FAM178B FAM180B FAM186A FAM216A FAM222A FAM53C FAM89B FANCA FANCI FANCL FBXL15 FBXO41 FBXW12 FCGRT FES FGFR1 FIBP FIMP1 FKBP1C FMC1 FMO5 FNDC4 FOSL1 FOXG1 FOXO3 FRMD5 FRMPD4 FSD2 FTCDNL1 FURIN FUT9 FXR1 FYN GABBR1 GABBR2 GABPB2 GAK GALNT10 GALNT17 GALNT4 GAPT GARIN5A GARNL3 GATAD2A GATAD2B GBF1 GCKR GDPD3 GFOD2 GFRA3 GGNBP2 GIGYF2 GIT2 GJD2 GK3 GLB1L2 GLB1L3 GLI1 GLIS2 GLT8D1 GLT8D2 GLTP GLYCTK GMEB1 GMIP GMPPB GNAI1 GNAI2 GNAT1 GNE GNL1 GNL3 GOLGA6L10 GOLGA6L4 GOLGA6L9 GOLPH3L GOT2 GPATCH11 GPD1 GPM6A GPN1 GPN3 GPR25 GPR52 GPR62 GPX1 GPX5 GPX6 GRAMD1B GRAP GRAPL GRIN2A GRM1 GRM2 GRM3 GRM8 GSDME GTF3C2 H1-1 H1-2 H1-3 H1-4 H1-5 H1-6 H2AC1 H2AC11 H2AC12 H2AC13 H2AC14 H2AC15 H2AC16 H2AC17 H2AC4 H2AC6 H2AC7 H2AC8 H2BC1 H2BC10 H2BC11 H2BC12 H2BC13 H2BC14 H2BC15 H2BC17 H2BC3 H2BC4 H2BC5 H2BC6 H2BC7 H2BC8 H2BC9 H3C1 H3C10 H3C11 H3C12 H3C2 H3C3 H3C4 H3C6 H3C7 H3C8 H4C1 H4C11 H4C12 H4C13 H4C2 H4C3 H4C4 H4C5 H4C6 H4C7 H4C8 H4C9 HAPLN4 HARBI1 HARS1 HARS2 HAT1 HAX1 HBEGF HCAR1 HCAR2 HCAR3 HCFC2 HCN1 HDDC3 HDGFL3 HEATR5B HEMK1 HFE HIC1 HIP1R HIRIP3 HIVEP1 HLA-A HLA-E HLA-F HLA-G HMGN4 HMOX2 HNF1A HOMER2 HORMAD1 HPF1 HSBP1L1 HSD11B2 HSP90B1 HSPA9 HSPD1 HSPE1 HTR1A HVCN1 HYAL1 HYAL2 HYAL3 HYI HYKK HYPK IER5L IFRD2 IFT172 IFT56 IFT81 IGFBP6 IGSF9B IHO1 IK IL1RAPL1 IL20RB IL31 IMMP2L IMPDH2 INA INAFM2 INAVA INHBC INHBE INKA1 INO80E INPP4B INPP5K INTS3 IP6K1 IP6K2 IPO13 IQANK1 IQCE IQCF1 IQCF2 IQCF3 IQCF5 IQCF6 IREB2 IRF3 ITGB7 ITIH1 ITIH3 ITIH4 ITPKB IZUMO4 JAM3 JOSD2 JSRP1 JTB KANK2 KANSL1 KAT5 KBTBD4 KCNB1 KCNC2 KCNG2 KCNH6 KCNJ13 KCNJ3 KCNK7 KCTD13 KCTD18 KDM3B KDM4A KIAA0319L KIAA1549 KIF18A KIF20A KIF21A KIF21B KIF22 KLC1 KLC4 KLF10 KLF12 KLF6 KLHDC8B KLHL2 KLHL20 KLHL21 KLHL34 KLRG2 KMT2E KMT5A KRTCAP3 KYAT1 L3MBTL2 LACC1 LAG3 LAMB2 LARP4 LARS2 LCAT LCMT2 LDHAL6B LETM2 LGALS9B LGR4 LGSN LHFPL3 LIMA1 LIN28B LIN7C LINGO3 LIPC LPAR2 LRFN3 LRP1 LRP4 LRRC36 LRRC37A LRRC37A2 LRRC43 LRRC4B LRRC8A LRRN3 LSM1 LSMEM2 LTAP1 LTBP3 LUC7L2 LUZP2 LYSMD1 MAD1L1 MADD MAIP1 MAK16 MAN2A1 MAN2A2 MANBA MANF MAP1A MAP3K11 MAP3K12 MAP7D1 MAP9 MAPK15 MAPK3 MAPK7 MAPK8IP2 MAPKAPK3 MAPT MARK3 MARS1 MARS2 MAS1L MAU2 MAZ MBTPS2 MC1R MCHR1 MCL1 MDK ME1 MED18 MED19 MED27 MED8 MEF2B MEF2C MEI1 METAP1D METTL15 MFAP1 MFAP3 MFAP4 MFHAS1 MGAT3 MGRN1 MIEF1 MIGA2 MINDY1 MINDY2 MIS12 MIURF MLEC MLF2 MLH1 MLLT11 MLXIP MMP16 MMRN1 MOB3A MOB4 MOG MON1A MORN1 MPHOSPH9 MPL MPV17 MRM1 MRM2 MRPL2 MRPL33 MRPS14 MRPS21 MRPS30 MRTFA MSANTD2 MSI2 MSL2 MSMO1 MSRA MST1 MST1R MTCH2 MTRFR MUS81 MUSTN1 MVP MYBPC2 MYBPC3 MYG1 MYL11 MYL2 MYL5 MYO19 MYO1A MYO1C MYO1E NAA11 NAA80 NAB2 NAGA NALCN NAT8 NCAM1 NCAN NCDN NCK1 NCKIPSD NDFIP2 NDRG4 NDST3 NDUFA12 NDUFA13 NDUFA2 NDUFA6 NDUFAF2 NDUFAF3 NDUFAF7 NDUFS3 NEGR1 NEK1 NEK4 NEMP1 NEURL1 NFATC3 NFKB1 NFKB2 NFYB NGEF NICN1 NISCH NKAPL NLGN4X NLRP1 NMB NME5 NME6 NMRAL1 NMUR2 NOL9 NOSIP NPFF NPIPB13 NPRL2 NPTX1 NPY2R NR1H3 NR2C2AP NRBP1 NRBP2 NRGN NRIP1 NRN1L NRXN3 NSD3 NSF NSUN6 NT5C2 NT5DC2 NTNG2 NUDT1 NUDT16L1 NUP188 NUP210L NUP88 NUTF2 NWD2 NXPH1 NXPH4 OASL OAZ1 OGFOD2 OLA1 OPCML OPRD1 OR10C1 OR11A1 OR12D2 OR12D3 OR14J1 OR2B2 OR2B3 OR2B6 OR2H1 OR2H2 OR2I1 OR2J1 OR2J2 OR2J3 OR2W1 OR5V1 OR6Q1 OR8A1 OR8B12 OR8B3 OR8B4 OR8B8 OR9Q1 ORC5 OSBPL3 OTOL1 OTUD7B OVCA2 OVOL1 OVOL3 P2RX4 P2RX7 P4HTM PACSIN3 PAGR1 PAK6 PALS2 PAM16 PANK4 PANX3 PARD6A PARD6G PARP3 PARP8 PBRM1 PBX4 PCBP2 PCBP4 PCCB PCDH17 PCDHA1 PCDHA10 PCDHA11 PCDHA12 PCDHA13 PCDHA2 PCDHA3 PCDHA4 PCDHA5 PCDHA6 PCDHA7 PCDHA8 PCDHA9 PCDHAC1 PCDHAC2 PCDHB1 PCDHB16 PCDHB2 PCDHB3 PCDHB4 PCDHB5 PCDHB6 PCDHB7 PCDHB8 PCDHB9 PCGF3 PCGF6 PCNX1 PCNX3 PDCD11 PDE4B PDE6B PDIA3 PEAK3 PEX10 PEX5L PFDN1 PFDN5 PFKFB4 PGBD1 PHACTR4 PHETA2 PHF13 PHF2 PHF3 PHF5A PHF7 PHGR1 PHYHD1 PIANP PIGW PITPNA PITPNM2 PJA1 PKN3 PLA2G15 PLCB2 PLCH2 PLCL1 PLCL2 PLEC PLEKHG5 PLEKHJ1 PLEKHM1 PLEKHO1 PLK2 PLPP5 PLPPR2 PLXNB1 PMM1 POC1A POC1B POFUT3 POLD1 POLG POLGARF POLR1H POLR2I POLR3H POM121L2 PPIP5K1 PPM1G PPM1M PPP1CC PPP1R11 PPP1R13B PPP1R16B PPP1R3B PPP2R2A PPP2R3A PPP4C PPTC7 PRAG1 PRDM7 PRDX6 PRICKLE2 PRKAR2A PRKCD PRKD1 PRKD3 PRMT1 PRMT7 PRPF3 PRR12 PRR13 PRR3 PRRG2 PRRT2 PRSS16 PRSS35 PRUNE1 PSD PSD3 PSKH1 PSMA4 PSMB10 PSMB2 PSMC3 PSMD6 PTBP2 PTGIS PTK2B PTK7 PTMS PTN PTP4A1 PTPA PTPMT1 PTPRD PTPRF PUF60 PUS7 QARS1 QPCT QRICH1 QTMAN R3HDM2 RAB13 RAB21 RAB32 RAB3C RAB3D RAB42 RABEP1 RABGAP1L RACGAP1 RAD54L2 RAD9B RALGPS1 RAMAC RANBP10 RANGAP1 RAPSN RARG RASSF1 RBFA RBFOX1 RBKS RBM15B RBM26 RBM5 RBM6 RBMS3 RBX1 RC3H1 RCC1 RCN3 RD3L RDH16 REDIC1 REEP2 RELA RELN RER1 RERE REV3L RFT1 RFTN2 RFXANK RGS6 RHOA RILPL1 RILPL2 RIMS1 RIPOR1 RIPOR2 RLBP1 RNASEH2C RNF111 RNF112 RNF122 RNF123 RNF180 RNF38 RNF39 ROBO1 RORB RPAIN RPEL1 RPL13 RPL29 RPP21 RPP30 RPRD2 RPS17 RPS19BP1 RPS27 RPTOR RRAS RRP9 RTN4RL2 RUNDC3B RWDD3 SACK1D SACK1G SACK1H SAMD3 SATB2 SAXO2 SBNO1 SCAF1 SCAND3 SCARA3 SCGN SCIMP SCNM1 SCRIB SDCCAG8 SDHAF1 SDR9C7 SEC11A SELENOH SEMA3B SEMA3F SEMA3G SEMA4C SEMA6C SEPTIN1 SEPTIN3 SERF2 SERINC4 SERPINC1 SERPING1 SESN2 SET SETD6 SETDB1 SEZ6L2 SF3A2 SF3B1 SFMBT1 SFPQ SFXN2 SFXN5 SGCD SGSM2 SH3GLB2 SH3RF1 SHANK3 SHISA5 SHISA8 SHMT2 SIAE SIPA1 SLC12A4 SLC16A10 SLC17A1 SLC17A2 SLC17A3 SLC17A4 SLC22A7 SLC25A12 SLC25A17 SLC25A20 SLC25A40 SLC26A6 SLC27A3 SLC28A1 SLC30A3 SLC32A1 SLC35A4 SLC35G2 SLC38A3 SLC38A7 SLC39A1 SLC39A13 SLC39A8 SLC43A1 SLC44A3 SLC45A1 SLC47A1 SLC47A2 SLC49A3 SLC4A10 SLC4A1AP SLC4A9 SLC5A10 SLC60A2 SLC61A1 SLC66A2 SLC68A1 SLC6A9 SLC7A6 SLC7A6OS SLC9B1 SLC9B2 SLC9C2 SLTM SLX1A SMARCD1 SMDT1 SMG6 SMIM15 SMIM17 SMIM45 SMPD3 SMPX SMTNL1 SNAP91 SNCA SNORC SNRNP35 SNU13 SNX17 SNX19 SNX32 SNX8 SOAT2 SORCS3 SP1 SP4 SP7 SP9 SPA17 SPATA19 SPATA2L SPATA31D1 SPATA31D3 SPATA31D4 SPATA31H1 SPATA33 SPATS2L SPCS1 SPECC1 SPG7 SPHKAP SPI1 SPIB SPINK8 SPIRE2 SPOUT1 SPPL2C SPPL3 SPR SPRYD3 SRA1 SREBF2 SRF SRPK2 SRR ST13 ST3GAL3 STAB1 STAC3 STAG1 STAR STAT6 STH STIMATE STRC STRN STUM SUFU SUGP1 SULT1A3 SULT4A1 SULT6B1 SUPT7L SYNE4 SZT2 TAB1 TAC3 TACC2 TAF12 TAF5 TANC2 TAOK2 TARBP2 TARS2 TAS1R1 TBC1D10B TBC1D13 TBC1D15 TBC1D2 TBC1D3F TBC1D5 TBCB TBL1XR1 TBX6 TCF20 TCF25 TCF4 TCHP TCTA TCTN1 TDG TDRD9 TEF TEKT2 TEX264 TEX50 TFAP2E TGM5 TGM7 THAP11 THAP3 THAP8 THOC7 THRAP3 TIE1 TIMM10 TIPE2 TKT TLCD3B TLCD4 TLR9 TM6SF1 TM6SF2 TMA7 TMCO6 TMEM115 TMEM131 TMEM158 TMEM161B TMEM192 TMEM200A TMEM205 TMEM219 TMEM89 TMOD4 TMPRSS12 TMTC1 TMX2 TNFRSF13C TNKS TNN TNNC1 TNS2 TOB2 TP53BP1 TPH2 TPM3 TPPP3 TPRKB TRAF3IP2 TRAIP TRANK1 TRAPPC3 TRARG1 TREX1 TRIM10 TRIM15 TRIM26 TRIM27 TRIM31 TRIM38 TRIM39 TRIM40 TRIM54 TRIM8 TRMT61A TRNAU1AP TRPC4 TRPM6 TRPV4 TSGA10IP TSKS TSNARE1 TSNAXIP1 TSPAN16 TSR1 TSSK6 TTBK1 TTC12 TTC14 TTC7B TTI2 TTLL7 TTYH3 TUBB3 TUBGCP4 TUSC2 TWF2 TXNL4A TXNRD1 TYW5 UBA7 UBALD1 UBAP2L UBD UBE2D2 UBE2D3 UBE2L6 UBN2 UCN UCN2 ULK2 UNC119B UNC45A UQCC5 UQCC6 UQCRC1 USP19 USP4 USP6 UTRN VASN VIT VPS29 VPS33A VPS37B VPS45 VPS72 VPS9D1 VRK2 VSIG2 WBP1L WBP2NL WDR17 WDR55 WDR6 WDR62 WDR73 WDR76 WDR82 WHAMM WNT3 WNT8A WNT9B WSCD2 XPNPEP3 XRCC3 XRCC6 YJEFN3 YPEL3 YPEL4 YTHDF2 YWHAE YY2 ZAP70 ZBTB34 ZBTB37 ZBTB39 ZBTB43 ZBTB48 ZC3H7B ZDHHC1 ZDHHC12 ZDHHC5 ZEB2 ZER1 ZFP3 ZFP57 ZFYVE21 ZG16 ZKSCAN3 ZKSCAN4 ZKSCAN8 ZMAT2 ZMYM1 ZMYM4 ZMYND10 ZNF101 ZNF14 ZNF146 ZNF165 ZNF184 ZNF232 ZNF276 ZNF281 ZNF311 ZNF318 ZNF322 ZNF391 ZNF408 ZNF439 ZNF440 ZNF441 ZNF48 ZNF491 ZNF512 ZNF513 ZNF565 ZNF589 ZNF592 ZNF594 ZNF627 ZNF707 ZNF71 ZNF740 ZNF771 ZNF804A ZNF823 ZNF835 ZNHIT3 ZNRD2 ZSCAN12 ZSCAN16 ZSCAN2 ZSCAN23 ZSCAN26 ZSCAN29 ZSCAN31 ZSCAN9 ZSWIM6

Column: 41467_2025_67154_MOESM5_ESM.xlsx-Fig_4-Fig_4e
Genes (37): ADAT2 AIG1 AKAP6 ANKRD1 CARD16 CASP1 CASP4 CASP5 DCC DPP4 EYS FOXG1 GALNT17 GRIN2A GRM8 KCNC2 KCNJ3 KLF12 NAA11 NEGR1 NMUR2 NXPH1 OR8A1 OR8B12 OR8B3 OR8B4 OR8B8 OTOL1 PANX3 PTPRD RBFOX1 RIMS1 RPP30 SGCD SLC4A10 SORCS3 TRPC4

Column: 41467_2025_67154_MOESM5_ESM.xlsx-Fig_4-Unnamed_14
Genes (1466): AAAS ABCB1 ABCB4 ABCB9 ABCD2 ABHD14A ABHD14B ABHD2 ABT1 ACADS ACD ACE ACKR5 ACO2 ACP2 ACP5 ACR ACTC1 ACTR1A ACTR1B ACTR5 ACY1 ADAM10 ADAM22 ADAMTS7 ADAMTSL3 ADAMTSL4 ADGRB3 ADGRV1 ADIG ADM5 ADNP2 ADO ADPRS AFG1L AGO1 AGO3 AGO4 AGRP AKAP10 ALAS1 ALDH3A1 ALDOA ALG14 ALKBH6 ALMS1 ALPK3 AMBRA1 AMH AMHR2 AMIGO3 AMT AMZ1 ANAPC7 ANGPTL2 ANGPTL8 ANKHD1 ANKK1 ANKRD11 ANKRD13A ANKRD23 ANKRD36 ANKRD36B ANKRD39 ANKRD44 ANKRD45 ANKRD63 ANKS1B ANKS3 ANP32E ANXA9 AP3B2 AP3D1 AP5B1 APBB3 APEH APH1A AQP10 ARFGAP2 ARHGAP1 ARHGAP40 ARHGAP9 ARIH2 ARL17B ARL3 ARL5B ARL6IP4 ARNT ARPC3 ARSA ARTN AS3MT ASH2L ASIC1 ASPDH ASPG ASPHD1 ASTN1 ATF1 ATF4 ATF7 ATG13 ATP13A1 ATP2A2 ATP2B1 ATP5MC2 ATP5ME ATP5MJ ATP5MK ATP6V0B ATP6V0D1 ATP8B2 ATRIP ATXN7 B3GAT1 B3GNT4 B4GALT2 B9D1 BABAM2 BAG4 BAG5 BANK1 BAP1 BBX BCL11A BCL11B BCL2L12 BCL7A BCL9 BDH2 BDNF BHLHA9 BHLHE22 BLM BNIP3L BNIPL BOLA2B BOLL BORCS7 BORCS8 BRD8 BRINP2 BSN BTBD1 BTBD18 BTN1A1 BTN2A1 BTN2A2 BTN3A1 BTN3A2 BTN3A3 BUB1B C10orf95 C11orf68 C12orf43 C12orf76 C15orf40 C16orf86 C16orf96 C1QBP C1orf210 C1orf216 C1orf54 C1orf56 C2orf69 C2orf92 C3orf18 C3orf49 C3orf62 CA14 CA6 CA8 CABP1 CACNA1D CACNA1I CACNA1S CACNA2D2 CACNB2 CACYBP CAD CALCOCO1 CALHM1 CALHM2 CALHM3 CALN1 CAMKK2 CAMKV CAMP CAMSAP2 CAMTA1 CAPNS1 CARMIL1 CARMIL2 CATSPER2 CCDC121 CCDC122 CCDC134 CCDC159 CCDC182 CCDC24 CCDC25 CCDC39 CCDC51 CCDC62 CCDC63 CCDC71 CCDC85B CCDC9B CCNB2 CD14 CD2BP2 CD4 CDC20 CDC23 CDC25A CDC25C CDC42SE1 CDH13 CDHR4 CDIPT CDK10 CDK2AP1 CEBPZ CEBPZOS CELF1 CELSR3 CENPE CENPL CENPM CENPT CERS2 CERS5 CFAP141 CFAP251 CFL1 CHADL CHCHD3 CHD1L CHMP1A CHRM4 CHRNA2 CHRNA3 CHRNA5 CHRNB4 CIART CILP2 CISD2 CISH CKAP5 CKB CKMT1A CKMT1B CLCN3 CLIP1 CLIP3 CLP1 CLSPN CLU CMKLR1 CNKSR2 CNN1 CNN3 CNNM2 CNNM3 CNNM4 CNOT1 CNTN4 COA8 COL7A1 COL8A2 COPS7A COQ10B CORO1A CORO2A COX14 COX5B COX7A1 COXFA4L2 CPE CPLX1 CPNE7 CPNE8 CPT1C CRAT CREB3L1 CREB3L4 CRIP3 CRK CRTC2 CSAD CSDC2 CSMD1 CSTPP1 CTCF CTNND1 CTRL CTSK CTSS CTSW CTXND2 CUEDC2 CUL3 CUL9 CUX2 CXXC4 CXXC5 CYB561 CYB561D2 CYP17A1 CYP7B1 DAG1 DALRD3 DARS2 DBF4 DBNDD1 DCAF1 DCAF7 DCLK3 DCP1A DDB2 DDHD2 DDX28 DEF8 DENND4B DENR DERL2 DESI1 DGKI DGKZ DHX33 DIABLO DIP2B DISP2 DLX1 DLX2 DNAAF8 DNAH1 DNAH11 DNAJB7 DNAJC11 DNAJC19 DNAJC5G DND1 DNPH1 DOC2A DOCK3 DOCK4 DOCK6 DOLK DOLPP1 DOT1L DPEP1 DPEP2 DPEP2NB DPEP3 DPH1 DPH2 DPYD DRAP1 DRC4 DRD2 DUS2 DUSP26 DUSP7 DYNC1I2 ECM1 ECSIT EDC4 EFCAB6 EFEMP2 EFHD1 EFL1 EFNA5 EGR1 EGR2 EGR4 EHBP1L1 EID3 EIF2AK2 EIF2B4 EIF3B EIF4B EIF4EBP3 EIF5 ELAPOR2 ELFN1 ELL3 ELOF1 ELOVL1 ELOVL7 EMB EMC10 EMX1 ENDOG ENDOV ENKD1 ENO1 ENOX1 ENSA ENTHD1 EP300 EPB42 EPHX2 EPM2AIP1 EPN2 EPPK1 ERCC8 ERI1 ESAM ESPL1 ESRP2 ETF1 EXOC4 EYS F2 FAHD2B FAM114A2 FAM120A FAM120AOS FAM124B FAM178B FAM186A FAM216A FAM222A FAM53C FAM89B FANCA FANCI FANCL FBXL15 FBXO41 FBXW12 FCGRT FES FGFR1 FIBP FIMP1 FKBP1C FMC1 FMO5 FNDC4 FOSL1 FOXO3 FRMD5 FRMPD4 FSD2 FTCDNL1 FURIN FUT9 FXR1 FYN GABBR2 GABPB2 GAK GALNT10 GALNT4 GAPT GARIN5A GARNL3 GATAD2A GBF1 GCKR GDPD3 GFOD2 GFRA3 GIGYF2 GIT2 GJD2 GK3 GLB1L2 GLB1L3 GLI1 GLT8D1 GLT8D2 GLTP GLYCTK GMEB1 GMIP GMPPB GNAI1 GNAI2 GNAT1 GNE GNL3 GOLPH3L GOT2 GPATCH11 GPD1 GPM6A GPN1 GPN3 GPR25 GPR52 GPR62 GPX1 GRAMD1B GRAP GRAPL GRM1 GRM2 GRM3 GSDME GTF3C2 H1-1 H1-2 H1-3 H1-4 H1-5 H1-6 H2AC1 H2AC11 H2AC12 H2AC13 H2AC14 H2AC15 H2AC16 H2AC17 H2AC4 H2AC6 H2AC7 H2AC8 H2BC1 H2BC10 H2BC11 H2BC12 H2BC13 H2BC14 H2BC15 H2BC17 H2BC3 H2BC4 H2BC5 H2BC6 H2BC7 H2BC8 H2BC9 H3C1 H3C10 H3C11 H3C12 H3C2 H3C3 H3C4 H3C6 H3C7 H3C8 H4C1 H4C11 H4C12 H4C13 H4C2 H4C3 H4C4 H4C5 H4C6 H4C7 H4C8 H4C9 HAPLN4 HARBI1 HARS1 HARS2 HAT1 HAX1 HBEGF HCAR1 HCAR2 HCAR3 HCFC2 HCN1 HDDC3 HDGFL3 HEATR5B HEMK1 HFE HIC1 HIP1R HIRIP3 HIVEP1 HMGN4 HNF1A HOMER2 HORMAD1 HPF1 HSBP1L1 HSD11B2 HSP90B1 HSPA9 HSPD1 HSPE1 HTR1A HVCN1 HYAL1 HYAL2 HYAL3 HYI HYKK HYPK IER5L IFRD2 IFT172 IFT56 IFT81 IGFBP6 IGSF9B IHO1 IK IL1RAPL1 IL20RB IL31 IMMP2L IMPDH2 INA INAFM2 INAVA INHBC INHBE INKA1 INO80E INPP4B INPP5K IP6K1 IP6K2 IPO13 IQCE IQCF1 IQCF2 IQCF3 IQCF5 IQCF6 IREB2 IRF3 ITGB7 ITIH1 ITIH3 ITIH4 ITPKB IZUMO4 JAM3 JOSD2 JSRP1 JTB KANK2 KAT5 KCNB1 KCNG2 KCNH6 KCNJ13 KCNK7 KCTD13 KCTD18 KDM3B KDM4A KIAA0319L KIAA1549 KIF18A KIF20A KIF21A KIF21B KIF22 KLC1 KLC4 KLF10 KLF6 KLHDC8B KLHL2 KLHL20 KLHL21 KLHL34 KLRG2 KMT2E KMT5A KRTCAP3 KYAT1 L3MBTL2 LACC1 LAG3 LAMB2 LARP4 LARS2 LCAT LCMT2 LDHAL6B LETM2 LGALS9B LGR4 LGSN LHFPL3 LIMA1 LIN28B LIN7C LINGO3 LIPC LOC112694756 LOC122455340 LOC728392 LPAR2 LRFN3 LRP1 LRP4 LRRC36 LRRC43 LRRC4B LRRC8A LRRN3 LSM1 LSMEM2 LTAP1 LTBP3 LUC7L2 LUZP2 LYSMD1 MAD1L1 MADD MAIP1 MAK16 MAN2A1 MAN2A2 MANBA MANF MAP1A MAP3K11 MAP3K12 MAP7D1 MAP9 MAPK3 MAPK7 MAPK8IP2 MAPKAPK3 MARK3 MARS1 MARS2 MAU2 MAZ MBTPS2 MC1R MCHR1 MCL1 MDK ME1 MED19 MED27 MED8 MEF2B MEF2C MEI1 METAP1D METTL15 MFAP1 MFAP3 MFAP4 MGAT3 MGRN1 MIEF1 MIGA2 MINDY1 MINDY2 MIS12 MLEC MLF2 MLH1 MLLT11 MMP16 MMRN1 MOB3A MOB4 MON1A MORN1 MPHOSPH9 MPL MPV17 MRM2 MRPL2 MRPL33 MRPS14 MRPS21 MRPS30 MRTFA MSANTD2 MSI2 MSL2 MSMO1 MST1 MST1R MTRFR MUS81 MUSTN1 MVP MYBPC2 MYBPC3 MYG1 MYL11 MYL2 MYL5 MYO1A MYO1C MYO1E NAA80 NAB2 NAGA NALCN NAT8 NCAM1 NCAN NCDN NCK1 NCKIPSD NDFIP2 NDRG4 NDST3 NDUFA12 NDUFA13 NDUFA2 NDUFAF2 NDUFAF3 NDUFAF7 NDUFS3 NEK1 NEK4 NEMP1 NEURL1 NFATC3 NFKB1 NFKB2 NFYB NGEF NICN1 NISCH NKAPL NLGN4X NLRP1 NMB NME5 NME6 NOL9 NOSIP NPFF NPRL2 NPTX1 NPY2R NR1H3 NR2C2AP NRBP1 NRBP2 NRGN NRIP1 NRN1L NRXN3 NSD3 NSUN6 NT5C2 NT5DC2 NTNG2 NUDT1 NUDT16L1 NUP188 NUP210L NUP88 NUTF2 NWD2 NXPH4 OASL OAZ1 OGFOD2 OLA1 OPCML OPRD1 OR12D2 OR14J1 OR2B2 OR2B6 OR2H2 OR2I1 OR2J1 OR2J2 OR2J3 OR6Q1 OR9Q1 ORC5 OSBPL3 OTUD7B OVCA2 OVOL1 OVOL3 P2RX4 P2RX7 P4HTM PACSIN3 PAGR1 PAK6 PALS2 PARD6A PARD6G PARP3 PARP8 PBRM1 PBX4 PCBP2 PCBP4 PCCB PCDH17 PCDHA1 PCDHA10 PCDHA11 PCDHA12 PCDHA13 PCDHA2 PCDHA3 PCDHA4 PCDHA5 PCDHA6 PCDHA7 PCDHA8 PCDHA9 PCDHAC1 PCDHAC2 PCDHB1 PCDHB16 PCDHB2 PCDHB3 PCDHB4 PCDHB5 PCDHB6 PCDHB7 PCDHB8 PCDHB9 PCGF3 PCGF6 PCNX1 PCNX3 PDCD11 PDE4B PDE6B PDIA3 PEAK3 PEX10 PEX5L PFDN1 PFDN5 PFKFB4 PGBD1 PHACTR4 PHETA2 PHF13 PHF2 PHF3 PHF5A PHF7 PHGR1 PHYHD1 PIANP PITPNA PITPNM2 PJA1 PKN3 PLA2G15 PLCB2 PLCL1 PLEC PLEKHG5 PLEKHJ1 PLEKHO1 PLK2 PLPP5 PLPPR2 PLXNB1 PMM1 POC1A POC1B POFUT3 POLD1 POLG POLR2I POLR3H POM121L2 PPIP5K1 PPM1G PPM1M PPP1CC PPP1R13B PPP1R16B PPP2R2A PPP2R3A PPP4C PPTC7 PRAG1 PRDM7 PRDX6 PRICKLE2 PRKAR2A PRKCD PRKD1 PRKD3 PRMT1 PRMT7 PRPF3 PRR12 PRR13 PRRG2 PRRT2 PRSS16 PRSS35 PRUNE1 PSD PSD3 PSKH1 PSMA4 PSMB10 PSMB2 PSMC3 PSMD6 PTBP2 PTGIS PTK2B PTK7 PTMS PTN PTP4A1 PTPA PTPMT1 PTPRF PUF60 PUS7 QARS1 QPCT QRICH1 QTMAN R3HDM2 RAB13 RAB21 RAB32 RAB3C RAB3D RAB42 RABEP1 RABGAP1L RACGAP1 RAD54L2 RAD9B RALGPS1 RAMAC RANBP10 RANGAP1 RAPSN RARG RASSF1 RBFA RBKS RBM15B RBM26 RBM5 RBM6 RBMS3 RBX1 RC3H1 RCC1 RCN3 RD3L RDH16 REEP2 RELA RELN RER1 RERE REV3L RFT1 RFTN2 RFXANK RGS6 RHOA RILPL1 RILPL2 RIPOR1 RIPOR2 RLBP1 RNASEH2C RNF111 RNF112 RNF122 RNF123 RNF180 RNF38 ROBO1 RORB RPAIN RPEL1 RPL13 RPL29 RPRD2 RPS19BP1 RPS27 RPTOR RRAS RRP9 RTN4RL2 RUNDC3B RWDD3 SACK1D SACK1G SAMD3 SATB2 SAXO2 SBNO1 SCAF1 SCARA3 SCGN SCIMP SCNM1 SDHAF1 SDR9C7 SEC11A SELENOH SEMA3B SEMA3F SEMA3G SEMA4C SEMA6C SEPTIN1 SEPTIN3 SERF2 SERINC4 SERPINC1 SERPING1 SET SETD6 SETDB1 SEZ6L2 SF3A2 SF3B1 SFMBT1 SFPQ SFXN2 SFXN5 SGSM2 SH3GLB2 SH3RF1 SHANK3 SHISA5 SHISA8 SHMT2 SIAE SIPA1 SLC12A4 SLC16A10 SLC17A1 SLC17A2 SLC17A3 SLC17A4 SLC22A7 SLC25A12 SLC25A17 SLC25A20 SLC25A40 SLC26A6 SLC28A1 SLC30A3 SLC32A1 SLC35A4 SLC35G2 SLC38A3 SLC38A7 SLC39A1 SLC39A13 SLC39A8 SLC43A1 SLC44A3 SLC45A1 SLC47A1 SLC47A2 SLC49A3 SLC4A1AP SLC4A9 SLC5A10 SLC60A2 SLC61A1 SLC66A2 SLC68A1 SLC6A9 SLC7A6 SLC7A6OS SLC9B1 SLC9B2 SLC9C2 SLTM SLX1A SMARCD1 SMG6 SMIM15 SMIM17 SMIM45 SMPD3 SMPX SMTNL1 SNAP91 SNCA SNORC SNRNP35 SNU13 SNX17 SNX19 SNX32 SNX8 SOAT2 SP1 SP4 SP7 SP9 SPA17 SPATA19 SPATA2L SPATA31D1 SPATA31D3 SPATA31D4 SPATA33 SPATS2L SPCS1 SPECC1 SPG7 SPHKAP SPI1 SPIB SPINK8 SPIRE2 SPOUT1 SPPL3 SPR SPRYD3 SRA1 SREBF2 SRF SRPK2 SRR ST13 ST3GAL3 STAB1 STAC3 STAG1 STAR STAT6 STIMATE STRC STRN STUM SUFU SUGP1 SULT1A3 SULT4A1 SULT6B1 SUPT7L SYNE4 SZT2 TAB1 TAC3 TACC2 TAF12 TAF5 TANC2 TAOK2 TARBP2 TARS2 TAS1R1 TBC1D10B TBC1D13 TBC1D15 TBC1D2 TBC1D5 TBCB TBL1XR1 TBX6 TCF25 TCF4 TCHP TCTA TCTN1 TDG TDRD9 TEF TEKT2 TEX264 TEX50 TFAP2E TGM5 TGM7 THAP11 THAP3 THAP8 THOC7 THRAP3 TIE1 TIMM10 TIPE2 TKT TLCD3B TLCD4 TLR9 TM6SF1 TM6SF2 TMA7 TMCO6 TMEM115 TMEM131 TMEM158 TMEM161B TMEM192 TMEM200A TMEM205 TMEM219 TMEM89 TMOD4 TMPRSS12 TMTC1 TMX2 TNFRSF13C TNN TNNC1 TNS2 TOB2 TP53BP1 TPH2 TPM3 TPPP3 TPRKB TRAF3IP2 TRAIP TRANK1 TRAPPC3 TRARG1 TREX1 TRIM38 TRIM54 TRIM8 TRMT61A TRNAU1AP TRPM6 TRPV4 TSGA10IP TSKS TSNARE1 TSNAXIP1 TSPAN16 TSR1 TSSK6 TTBK1 TTC12 TTC14 TTC7B TTI2 TTLL7 TTYH3 TUBB3 TUBGCP4 TUSC2 TWF2 TXNL4A TXNRD1 TYW5 UBA7 UBALD1 UBAP2L UBE2D2 UBE2D3 UBE2L6 UBN2 UCN UCN2 ULK2 UNC119B UNC45A UQCC5 UQCC6 UQCRC1 USP19 USP4 USP6 UTRN VIT VPS29 VPS33A VPS37B VPS45 VPS72 VPS9D1 VRK2 VSIG2 WBP1L WBP2NL WDR17 WDR55 WDR6 WDR62 WDR73 WDR76 WDR82 WHAMM WNT8A WSCD2 XPNPEP3 XRCC3 XRCC6 YJEFN3 YPEL3 YPEL4 YTHDF2 YY2 ZAP70 ZBTB34 ZBTB37 ZBTB39 ZBTB43 ZBTB48 ZC3H7B ZDHHC1 ZDHHC12 ZDHHC5 ZEB2 ZER1 ZFP3 ZFYVE21 ZG16 ZKSCAN3 ZKSCAN4 ZKSCAN8 ZMAT2 ZMYM1 ZMYM4 ZMYND10 ZNF101 ZNF14 ZNF146 ZNF165 ZNF184 ZNF232 ZNF276 ZNF281 ZNF318 ZNF322 ZNF391 ZNF408 ZNF439 ZNF440 ZNF441 ZNF48 ZNF491 ZNF512 ZNF513 ZNF565 ZNF589 ZNF592 ZNF594 ZNF627 ZNF71 ZNF740 ZNF771 ZNF804A ZNF823 ZNF835 ZNRD2 ZSCAN12 ZSCAN16 ZSCAN2 ZSCAN23 ZSCAN26 ZSCAN29 ZSCAN31 ZSCAN9 ZSWIM6

Column: 41467_2025_67154_MOESM5_ESM.xlsx-Fig_S4-Fig_S4f
Genes (230): ACSS3 ADORA2B ADRA1B AKAP8L ANKRD30BL ARFGAP1 ARSI ART3 ATP8A2 ATXN1 BCL11B BLACAT1 BRCA2 BRIP1 BST2 C7orf57 CACNA1D CACNA2D3 CALB2 CALCRL CAND2 CCDC71L CDC6 CDC7 CDIP1 CENPU CEP15 CHAF1B CHRFAM7A CHRNA7 CIP2A CLSPN CLU CMBL COL21A1 CPNE8 CRYBA4 CTSZ CYB5R1 DDX60L DHRS13 DKK3 DNAJB2 DNMT3B DPP6 DPP7 DUSP3 DUSP4 DUSP6 DYDC2 DYNLT3 E2F1 EDNRB EGFR ENOX1 ENPP2 EPDR1 F10 FAM171A1 FAM20C FAXDC2 FGF9 FHIP1A FLNC FNBP1L FNIP2 FYCO1 GABRB3 GDF10 GGCX GJC1 GOLGA8N GOLGA8O GOLGA8Q GOLGA8R GPRIN1 GRK5 H3C1 H3C12 H3C13 H3C2 H4C1 HACD4 HADHA HAS3 HDGFL3 HELZ2 HES2 HLA-B HLA-C HMGB3 HSPA1A HSPA2 HTRA1 ICAM5 IFI27L2 IQCJ-SCHIP1 ITSN2 JAG1 JAM2 LASP1NB LBH LEMD1 LETMD1 LMNB1 LRP10 LRRC1 LRRC10B MAN2B1 MBNL2 MCF2L MCM10 ME3 MELK MIPOL1 MKRN3 MLLT11 MMD MOGS MORC2 MSX2 MX1 MYBPC1 NADSYN1 NDC80 NLGN4Y NMB NPC2 NSMCE1 NSUN7 NWD2 OLIG1 OPA3 P2RX4 P4HTM PARP9 PCBD1 PCDHA11 PCDHB5 PCGF5 PDE3A PDLIM4 PEX5L PHACTR3 PI4KB PLP2 PLPPR1 POTEE POTEF POTEI POTEJ POU3F1 PPM1M PRIM1 PSAP PTPMT1 RAD54L RARG RBL1 RBM24 REC8 RETSAT RFX2 RGS12 RGS6 RHBDL1 RMI2 RTKN2 RTL1 SCG3 SERTM2 SFRP4 SGO1 SH3BP5 SH3GL3 SLC22A5 SLC38A1 SLC9A9 SLFN12 SMC2 SNTB1 SOX11 SPATA18 SPINT1 SSUH2 STAT2 STUM SYTL5 TANGO6 TES THBS2 TIAM1 TICAM1 TLE3 TM2D1 TMEM168 TMEM47 TMTC4 TNFRSF14 TNXB TOB1 TOM1 TRIM13 TRIM22 TSPYL2 UAP1L1 ULK2 UNC13A VAMP5 VASH1 VEGFB VRK2 WBP1 WDR49 WDR91 WIPI1 WNT1 WNT2B ZBTB4 ZC3HAV1 ZDHHC4 ZIC4 ZMAT3 ZNF154 ZNF671 ZNF730 ZNF804A ZNF844 ZNRF1 ZWINT
